Paper: PMC9297108
Gene lists read by software from the paper's tables and supplementary files (Rummagene). Names were converted to human gene symbols, whatever the organism studied; row order is not kept.

Column: mmc2.xlsx-Table_S12-Unnamed_16
Genes (20): BICC1, ABCA1, ZNF366, WNT7B, KCNMA1, BMP4, ME3, EFEMP1, LRRC4C, RASGRF1, LAMA2, ZMAT4, FRMPD2, CADM2, TCF7L2, RBFOX1, RASGEF1B, KCNQ5, SHISA6, TOX

Column: mmc2.xlsx-Table_S13-Unnamed_13
Genes (44): CADM2, PCCA, FRMPD2, BMP3, ZMAT4, ME3, ARMS2, CFAP299, ZNF366, BICC1, BMP4, HTRA1, DYNC1I2, RGR, TOX, KCNQ5, ABCA1, RASGRF1, LRRC4C, C14orf39, LAMA2, ZIC2, METAP1D, SHISA6, PRKG2, PRSS56, WNT7B, ALDH9A1, SIX1, SLC25A12, KCNMA1, RASGEF1B, SIX4, TCF7L2, PWWP2B, ZNF652, NPLOC4, LRRC27, EFEMP1, TMCO1, FGF5, EIF4E2, RBFOX1, STK32C

Column: mmc2.xlsx-Table_S14-Table_S14_Mapped_genes_of_the_genomic_loci_in_meta-analysis
Genes (153): PMEL, RGR, RDH5, EIF4E2, CLSTN3, CYBC1, RASGEF1B, HAT1, DNAJC14, ORMDL2, DCAF17, DYNC1I2, PWWP2B, C12orf57, RASGRF1, ZC3H10, CSNK1D, C14orf39, KCNQ5, CHRND, OXLD1, MAPK8, CD63, TFAM, PTCD2, SLC38A10, LMTK1, DGKA, ITGA7, MRPL12, BMP4, NPLOC4, SUOX, LRIT1, SIX4, PYM1, CHMP6, CDC50B, PRSS56, CCDC81, BMP3, ACTG1, FRMPD2, LRRC23, ASPSCR1, RPL41, MRPS27, PTPRK, PLEKHA1, PTPN6, METAP1D, ALYREF, UBE2D1, TMCO1, DHRS7, DCXR, TEPSIN, EFEMP1, PCCA, ANAPC11, PDK1, TOX, CADM2, ARHGAP15, GDF11, SIX6, PRKG2, BTBD16, ENO2, FSD1L, SARNP, DLX2, C1RL, SLC25A12, ALDH9A1, PCNX4, BICC1, MTAP, ZNF652, L3MBTL3, DPYSL4, PRSS23, ARHGDIA, FSCN2, TIGD1, COPS7A, LRRC27, NPY4R, TRMT5, SHISA6, MGST3, LAG3, GNB3, ACTC1, WNT7B, LPAR5, ARL16, NOTUM, RBFOX1, CFAP299, USP5, METTL8, ZIC5, ABI3, PAQR3, ESYT1, ABCA1, PHYHIPL, KCNMA1, NDUFAF8, HIF1A, PHOSPHO1, ITGA6, PA2G4, CDKN2B, UCK2, GNGT2, TNPO1, HTRA1, CHRNG, SLC25A10, RPS26, ZNF366, FGF5, DNAH9, STK32C, DLX1, GJD2, ATN1, SLC38A6, CDKN2A, LAMA2, SIRT7, ZIC2, ARMS2, HGS, RAC3, TCF7L2, C1R, CCDC6, CCDC137, RBP5, CDCA3, SIX1, BLOC1S1, LRRC4C, PDE6G, FAAP100, MAP1B, SPSB2, GOLGA8A, ME3, ZMAT4

Column: mmc2.xlsx-Table_S14-Unnamed_1
Genes (154): CHMP6, LPAR5, PMEL, HTRA1, PTPRK, STK32C, MAPK8, CCDC6, ABCA1, PTPN6, RAC3, OXLD1, L3MBTL3, ZIC2, EIF4E2, DNAJC14, BLOC1S1, RASGRF1, HGS, TEPSIN, PDE6G, SLC25A12, UBE2D1, RBP5, SIX6, ASPSCR1, ABI3, KCNMA1, FAAP100, PDK1, PTCD2, ALDH9A1, HAT1, RGR, RPS26, TIGD1, ENO2, ALYREF, AGAP9, CDC50B, PRSS56, C12orf57, BMP4, LAMA2, UCK2, BMP3, DCAF17, ITGA6, PCCA, SHISA6, LAG3, MTAP, RBFOX1, CFAP299, GJD2, CDKN2B, DCXR, PCNX4, MGST3, BTBD16, RASGEF1B, DHRS7, PRKG2, CADM2, CYBC1, DGKA, PWWP2B, CHRND, LMTK1, NOTUM, LRRC23, MAP1B, ZIC5, FGF5, ARHGDIA, LRRC4C, DPYSL4, C1RL, BICC1, GNB3, METTL8, ACTG1, SPSB2, DLX1, ESYT1, GNGT2, PAQR3, CSNK1D, FSD1L, ZNF366, WNT7B, CCDC81, ZC3H10, NPLOC4, GOLGA8A, SLC38A10, ACTC1, MRPL12, C14orf39, MRPS27, METAP1D, TRMT5, RPL41, ARL16, SLC38A6, RDH5, CD63, SIX1, DNAH9, C1R, NDUFAF8, COPS7A, EFEMP1, CCDC137, TFAM, SUOX, ARMS2, CLSTN3, SARNP, PHOSPHO1, SIX4, CDKN2A, PRSS23, ITGA7, CHRNG, DLX2, PHYHIPL, LRIT1, HIF1A, TCF7L2, ME3, ARHGAP15, DYNC1I2, PYM1, FRMPD2, USP5, LRRC27, PA2G4, CDCA3, ZNF652, ORMDL2, TNPO1, PLEKHA1, KCNQ5, TMCO1, SLC25A10, ATN1, NPY4R, ANAPC11, TOX, GDF11, SIRT7, ZMAT4, FSCN2
